Paper: PMC5413901
Source: Rummagene, which extracts columns of genes from supplementary tables. Genes are given as human symbols even where the study used another organism, and not in the table's order.

Column: rsob-7-160250.nxml--Unnamed_0
Caption: for Mhc1. All integrin adhesion components were still detected at MASs (figure 3a,b and **table 2**)  The average levels (mean ± s.e.m.) of integrin adhesion components at the MASs in Mhc1, GluRIIC1 and zip2 homozygous embryos relative to heterozygous controls. The numbers of homozygous/heterozygous embryos that were used in each case are shown in bracketsβ-integrintalinILKPINCHtensinfit1GITpaxillinvinculin
Genes (5): ILK, LIMS1, P4HB, PXN, VCL
